Paper: PMC11359947
Source: Rummagene, which extracts columns of genes from supplementary tables. Genes are given as human symbols even where the study used another organism, and not in the table's order.

Column: vetsci-11-00380.nxml-Table_1-Target
Genes (6): RPL32, GAPDH, NT5E, PDX1, RPL13A, THY1
